Paper: PMC5345768
Source: Rummagene, which extracts columns of genes from supplementary tables. Genes are given as human symbols even where the study used another organism, and not in the table's order.

Column: pbio.2000245.s009.xlsx-Rapamycin_sensitive_proteins-Unnamed_0
Caption: changes, and these changes in the levels of phosphorylation varies widely between the reports (**S1 Table**)  List of ribosome biogenesis factors with a change in phosphorylation identified in previous studies.(XLSX)  Click here for additional data file
Genes (20): POLR1F, WDR43, PAK1IP1, PWP2, ARRB1, DNTTIP2, EBNA1BP2, RRP36, NOL6, RRP12, ESF1, UTP3, NOP58, KRI1, DKC1, MPHOSPH10, SURF6, DDX47, RPH3AL, PDCD11

Column: pbio.2000245.s009.xlsx-Phosphogrid_sites-Unnamed_1
Genes (34): HAS1, NOP53, UTP3, POLR1F, DKC1, PEX5, SURF6, RPH3AL, PDCD11, RBM28, NOL6, EBNA1BP2, KRI1, UTP25, WDR43, NOP58, MRTO4, RRP36, NOP16, ESF1, DDX47, GRWD1, PAK1IP1, NOP56, MPHOSPH10, NAP1L3, NSMCE3, TSR3, PWP2, POLR1G, DHX16, RRP12, BMS1, RRP15
